Paper: PMC7574173
Gene lists read by software from the paper's tables and supplementary files (Rummagene). Names were converted to human gene symbols, whatever the organism studied; row order is not kept.

Column: 12865_2020_Article_383.nxml--Unnamed_0
Caption: dexamethasone and prednisolone to suppress type 2 cytokine production, primary Th2 cells (Supplemental Fig. **1**)  RNA-sequencing of Th2 cellsVehicleIL-1AIL-12AIL-15CD4IFNγIL-23AIL-24PGRPIBF1
Genes (7): CD4, IL12A, IL15, IL1A, IL23A, PGR, PIBF1
